Gene lists read by software from the paper's tables and supplementary files (Rummagene). Names were converted to human gene symbols, whatever the organism studied; row order is not kept.

Genes (15): KIR3DL2 STAT5A STAT6 CPA3 HDC MS4A2 KIR2DS4 KIR2DL4 KIR3DL1 KIR2DL3 IL17A LAG3 KIR3DL3 TPSAB1 IL13
Column: JHE2022-6482878.nxml--Description
Caption: cells in special functions, like Th1, Tfh, Th2, Th17, and exhausted T cells (in **Table 3**)  The relationship between gene markers of neutrophils, natural killer (NK) cells, T-helper 2 (Th2) cells, T-helper 1 (Th1) cells, T-helper 17 (Th17) cells, follicular helper T (Tfh) cells, mast cells exhausted, and T cells and QPRT expression analyzed by GEPIA “correlation” moduleTumorRB cellNatural killer cellKIR2DL3KIR2DL4KIR3DL1KIR3DL2KIR3DL3KIR2DS4NeutrophilsTh1Th2STAT6STAT5AIL13TfhTh17IL17AT cell exhaustionLAG3Mast cellsTPSAB1CPA3MS4A2HDC

Paper: PMC8957413
